Paper: PMC12227412
Gene lists read by software from the paper's tables and supplementary files (Rummagene). Names were converted to human gene symbols, whatever the organism studied; row order is not kept.

Column: 12672_2025_Article_3070.nxml-Table_2-Target
Genes (6): BCL2 CBLB KRAS MYC PLK1 VEGFA

Column: 12672_2025_Article_3070.nxml-Table_3-Target_gene
Genes (5): EGFR ERBB2 PECAM1 PTN RAF1
